Paper: PMC12355841
Source: Rummagene, which extracts columns of genes from supplementary tables. Genes are given as human symbols even where the study used another organism, and not in the table's order.

Column: 12906_2025_5051_MOESM3_ESM.xlsx-Sheet-Unnamed_5
Genes (164): DDI2, PHF13, GNB1, ARHGEF19, CASZ1, PERM1, KCNAB2, HES2, DNAJC16, TNFRSF4, NBPF1, TNFRSF1B, TP73, SPEN, SLC25A33, KIF1B, AGMAT, AJAP1, ATAD3B, AGRN, TMEM240, SSU72, VAMP3, DRAXIN, PLOD1, UBIAD1, MEGF6, AURKAIP1, LZIC, RNF207, GPR153, SRM, B3GALT6, MAD2L2, PEX14, CPLANE2, CORT, HES5, CDK11A, EFHD2, NECAP2, CLSTN1, CHD5, DHRS3, PRDM16, UBE4B, TPRG1L, PIK3CD, HES3, THAP3, ZBTB48, CENPS, NPHP4, RERE, CALML6, TNFRSF14, SPSB1, DVL1, ACTRT2, ENO1, VWA1, PTPRZ2, PRDM2, SCNN1D, SLC25A34, CPTP, FBXO42, NOL9, MIIP, UBE2J2, RER1, PANK4, CLCNKB, CTNNBIP1, CAMTA1, C1QTNF12, NPPA, MRPL20, TNFRSF25, VPS13D, KAZN, PDPN, FBXO44, SLC35E2B, KLHL17, CCNL2, CELA2B, TNFRSF9, FBXO2, ESPN, ATAD3A, INTS11, FBLIM1, ACOT7, ICMT, GABRD, CTRC, EXOSC10, TAS1R3, CIROZ, EPHA2, ERRFI1, KLHL21, CLCNKA, SAMD11, DNAJC11, PER3, SDF4, CASP9, MFN2, CEP104, ATAD3C, LRRC47, TARDBP, ARHGEF16, NMNAT1, HSPB7, CFAP74, PARK7, LRRC38, DFFA, CA6, PEX10, H6PD, SLC45A1, SMIM1, MIB2, WRAP73, PLEKHG5, NPPB, HES4, TNFRSF18, MTOR, CLCN6, ANGPTL7, SLC2A5, TAS1R1, PRKCZ, NOC2L, PLCH2, UTS2, ISG15, AGTRAP, SRARP, FBXO6, MMP23B, FAAP20, DISP3, MTHFR, SKI, PGD, ZBTB17, CDK11B, NADK, RPL22, CELA2A, MASP2, DFFB, SLC2A7, MMEL1, RBP7, TNFRSF8, MXRA8, PLEKHM2

Column: 12906_2025_5051_MOESM5_ESM.xlsx-Sheet1-INSR
Genes (20): CD6, GHRL, GCGR, IL10, GAD2, SLC5A2, GCK, INS, GCG, PPARA, PTGDR, ABCC8, IL7R, PPARG, GLP1R, CCKBR, REG3A, PFKFB3, SLC5A4, PPARD

Column: 12906_2025_5051_MOESM7_ESM.xlsx-sheet1-Target_name
Genes (6): NOX4, MMP9, AGT, MMP2, MAPK1, MAPK3

Column: 12906_2025_5051_MOESM8_ESM.xlsx-Sheet0-To
Genes (30): BACE1, MAPK1, PLAU, CYP19A1, HSD17B11, NR1H2, MMP3, TTR, MAPK10, PIM1, BCHE, FAP, QPCT, ESR1, F2, PLG, PPIA, AR, PNMT, ROCK1, GSR, CDK2, CA2, LTA4H, F10, CHEK1, MAPK8, GSTP1, CFB, KDR

Column: 12906_2025_5051_MOESM9_ESM.xlsx-Sheet1-Unnamed_1
Genes (97): CA9, CA5A, DCK, EIF2AK3, DPP9, CHEK1, CA1, NOX4, SYK, MC1R, DPP4, SCNN1A, HTR1A, GSK3B, ST14, PRSS1, PTGS2, DPP7, NAMPT, TKT, STAT3, ABCC1, HDAC1, ACACB, PDE9A, MAPT, MAPK10, AKT1S1, PLAU, ADORA1, TPSAB1, HTR2A, CHRM5, BRD9, SHBG, ADAM17, ADRA1B, CA12, PARP1, HDAC2, HCRTR2, PDE1C, ADRA1D, AKT1, F7, ALOX5, PLK1, GHSR, RAF1, OPRM1, F9, PDE10A, CHRM3, ALOX12, CCR3, NOS2, APP, HTR6, HTR7, ERN1, LIMK1, F10, SLC9A1, HRH4, BACE1, WDR5, MTOR, AURKA, DPP8, CACNA1B, BACE2, ABL1, ALOX5AP, CCR5, LIPC, HDAC10, KCNH2, SLC29A1, HSD11B1, TYK2, CACNA1G, NFE2L2, ACR, HDAC3, BRD4, HTR3A, F2, RELA, MCHR1, CA2, ENPP1, OPRL1, CDK4, TERT, PIK3CA, PDK1, BRAF

Column: 12906_2025_5051_MOESM10_ESM.xlsx-Summary_of_leonurine_targets-AGT
Genes (206): SRD5A2, CASP1, CHRFAM7A, MMP12, CTSG, ACE, STS, HSD17B2, BCHE, MAOB, EPHX2, HRH2, SIRT1, GSK3B, CA5B, ESR2, GRM4, SLC9A1, PRKCB, PTPN7, ALOX15, HTR5A, THRB, CASP3, PRSS1, HCAR2, MAPK3, CA5A, S1PR1, SIRT2, ECE1, CACNA1B, CFB, SLC6A3, PTGS2, CYP2C19, CDC25B, ABCG2, TLR9, CNR2, CYP1A2, HTR1E, NR1H2, NOX4, CA13, CA4, DUSP3, PYGL, CYP19A1, CXCR2, CHEK2, PTGFR, GALR3, AHR, GRIA2, CMA1, ROCK1, PDGFRA, CYP2C9, CXCR1, CHRM5, SLC29A1, MMP3, GSTP1, NOS3, APOBEC3G, MPL, LTB4R, KIF11, CES1, CASP9, LTA4H, TBXA2R, MAPK1, MMP8, MIF, F2, ADRA2B, CTSL, RARG, CDC42, CSNK2A1, CASR, HDAC4, RXRG, MAPK8, CHEK1, KDR, PTGER2, MMP9, MAOA, ANPEP, TUBA1A, KCNA5, HRH1, CHRM4, MAPK10, NR2F2, TTR, FOLH1, PLA2G1B, HDAC2, CA7, DGAT1, PLIN1, RIPK2, SLC6A4, APP, CTSB, PLA2G2A, CNR1, CDK1, GPR35, APOBEC3A, PTGS1, CA1, PDE7A, RARA, NR2E3, CA14, CHRNA7, HDAC1, PIM1, CYP2D6, PRKCE, PLAT, PPIA, MMP2, SERPINE1, QPCT, PTPN2, RELA, ESR1, BACE1, PLIN5, THRA, PTK2, FAP, S1PR4, CTDSP1, PTPN1, DHODH, ATP4A, PTGER4, PRKCG, CA2, RARB, CYP17A1, HSD17B1, HNF4A, FDPS, CDK2, PNMT, DRD5, PLAU, HSD11B1, PTPN22, TAAR1, CA6, METAP2, PARP1, ALPL, HSD17B3, MCL1, SLC6A2, TNF, RORA, CA9, PTGES, PLG, EGLN1, IKBKB, FAAH, GSK3A, MGLL, NR1H3, CES2, HSD17B11, F10, S1PR2, ADRA2A, PRKACA, CACNA1H, NR3C2, KCNA3, DRD4, DRD2, HTR3A, HDAC6, AR, BCL2A1, CHRM1, HDAC3, ABCB1, GRIN2B, SOAT1, PTGER1, AKR1C3, CA12, ADRA1D, XDH, PRSS2, GSR, HCRTR1, DNMT1, TERT

Column: 12906_2025_5051_MOESM10_ESM.xlsx-Deduplication-AGT
Genes (205): SLC6A2, CHRNA7, RARB, CHRM5, CTSB, RELA, MGLL, DRD5, MAOA, HSD17B11, SLC9A1, NR2E3, CA9, PRKCE, CNR2, PTPN22, MAPK1, CYP2D6, HRH2, ALOX15, SERPINE1, ROCK1, AHR, GRIA2, CDC25B, MMP8, SIRT1, MAPK3, CASR, CTSL, KCNA3, PTGS1, MIF, PDE7A, CASP3, GALR3, RXRG, CASP9, SLC29A1, STS, PTGER2, GRIN2B, NR2F2, GSR, AKR1C3, THRB, MMP2, CYP19A1, PRKACA, XDH, SOAT1, S1PR2, CA1, PTPN2, MMP3, CSNK2A1, METAP2, CA7, PLA2G2A, PLA2G1B, PTGFR, TBXA2R, CDK1, HDAC2, PTK2, ESR2, KCNA5, BCHE, PTGER1, APOBEC3A, CXCR2, CYP1A2, PNMT, EGLN1, TTR, CHRM1, PYGL, NR1H3, PARP1, QPCT, PTGS2, CTDSP1, CASP1, GSK3B, PRKCG, RORA, SRD5A2, F2, CACNA1H, CA6, TNF, NOS3, ANPEP, HDAC3, THRA, MCL1, F10, ATP4A, TAAR1, CTSG, FDPS, DHODH, MAOB, RARA, PPIA, CMA1, ADRA1D, CA2, IKBKB, GRM4, CA5A, DNMT1, CA4, PRSS2, CA13, HSD17B3, PTGES, DRD2, TUBA1A, NOX4, PRSS1, RARG, CACNA1B, MMP9, SLC6A4, CDK2, PTPN1, CHRM4, CES1, HCRTR1, GSK3A, MAPK8, PLIN1, BCL2A1, CHEK2, HDAC6, ECE1, SIRT2, MPL, HSD17B2, BACE1, S1PR1, ALPL, FAP, SLC6A3, TLR9, CXCR1, PLAU, NR1H2, CYP2C19, CNR1, PRKCB, KIF11, PLIN5, CHRFAM7A, CA14, DRD4, HTR1E, ADRA2B, CYP17A1, CES2, RIPK2, ABCB1, HDAC1, DUSP3, ABCG2, HSD11B1, HSD17B1, MMP12, DGAT1, CFB, APP, PLG, CA12, HNF4A, FOLH1, HRH1, FAAH, CHEK1, HTR3A, S1PR4, EPHX2, HTR5A, GPR35, PLAT, ADRA2A, PIM1, HCAR2, CYP2C9, PDGFRA, GSTP1, PTPN7, NR3C2, CDC42, APOBEC3G, ESR1, MAPK10, HDAC4, PTGER4, CA5B, LTA4H, ACE, LTB4R, KDR, TERT

Column: 12906_2025_5051_MOESM12_ESM.xlsx-Sheet0-To
Genes (196): ESR2, TAAR1, CMA1, APOBEC3A, SOAT1, PLIN1, CHRM4, CXCR2, HTR3A, RORA, PTGS1, ABCG2, ABCB1, GSK3A, TNF, CA2, CYP1A2, CA12, SLC6A3, TLR9, AKR1B1, RAC1, RELA, IKBKB, ADRA2B, ANPEP, PRKCE, HSD17B1, AKR1C3, MPL, PTGER2, CACNA1B, PRSS2, EGLN1, FOLH1, PIM1, PTPN22, CA5B, BCL2A1, TUBB2B, MGLL, ESR1, SERPINE1, CA1, XDH, PTPN2, LTB4R, NOS3, PDGFRA, RARA, HTR1A, ALOX5, THRA, HDAC2, DRD1, MMP9, METAP2, CTSG, S1PR2, HRH2, MMP12, CASP9, CA4, PLIN5, MIF, CTDSP1, SIRT2, NR3C2, NR2E3, PTGFR, TBXA2R, APP, APOBEC3G, S1PR4, HDAC6, MMP8, GRM4, PTGES, SLC9A1, HTR5A, PLA2G2A, PYGL, DHODH, MMP2, GRM2, CA6, CHRM3, GPR35, ADRA2A, CNR2, CASP1, EPHX2, ALPL, CTSL, CA9, CHEK2, PRKACA, CA7, DNMT1, HSD17B2, ALOX15, CHRFAM7A, CYP2C9, CYP2C19, GALR3, TERT, ATP4A, RXRG, PRKCG, DRD4, PTK2, RIPK2, CASR, HTR2C, HTR1E, PLA2G1B, KCNA3, HDAC4, SRD5A2, MCL1, KCNA5, ACE, PLAT, ACHE, CACNA1H, RARG, HSD17B3, CYP19A1, ECE1, CA14, GRIN2B, CDC42, PARP1, HSD11B1, FAAH, PTGER1, PLAU, PTPN7, AR, TUBA1A, HDAC3, CHRNA7, CYP2D6, GRIA2, KDR, MAOA, CTSB, AHR, DGAT1, ADRA2C, PDE7A, CDC25B, DRD2, STS, CHRM1, KIF11, CHRM5, THRB, S1PR1, CES2, HNF4A, HDAC1, PTGER4, CDK1, NR1H3, CA5A, DRD5, MAPK8, HCAR2, RARB, CA13, SLC6A4, ADRA1D, PRKCB, CYP17A1, PTPN1, HRH1, MAOB, CXCR1, SIGMAR1, CASP3, GSK3B, MAPK10, FDPS, HCRTR1, CSNK2A1, CDK2, CES1, SIRT1, DUSP3, CHRM2, CNR1, PTGS2, PRSS1, SLC6A2, NR2F2

Column: 12906_2025_5051_MOESM12_ESM.xlsx-Sheet0-Deduplication
Genes (182): HSD17B3, GSK3B, HRH2, PRKACA, CA14, SIRT2, KIF11, RARB, NR2F2, CTSL, HTR3A, XDH, CYP2D6, CA7, FDPS, PTGER2, PLIN1, BCL2A1, MPL, PLA2G2A, HDAC3, HCRTR1, CYP2C9, S1PR4, PTPN1, APOBEC3A, PTGFR, NR1H3, MMP2, CDK2, CNR1, APOBEC3G, CTSG, CSNK2A1, ESR2, PLAU, RELA, PDGFRA, GRIN2B, GSK3A, MGLL, RIPK2, CHRM1, PARP1, PTGS2, CHRM4, PRKCB, IKBKB, ABCB1, PTGER1, ALPL, MAOA, DRD2, PTGER4, APP, HSD11B1, RARA, MAPK8, CHRNA7, CASP3, ATP4A, MCL1, ANPEP, KCNA5, CYP19A1, MIF, HSD17B2, CA4, CMA1, AKR1C3, STS, HDAC2, GALR3, MMP12, CASP9, ADRA2A, ADRA1D, CXCR1, KDR, CACNA1B, SLC6A3, PLAT, CHRFAM7A, CA13, PIM1, PLA2G1B, CES1, PTPN22, PDE7A, ALOX15, CA6, CA5B, SOAT1, HTR5A, TLR9, SIRT1, DRD4, DRD5, MMP8, HDAC1, EGLN1, HNF4A, DHODH, ADRA2B, TBXA2R, CASP1, CA12, PRKCE, PTGS1, HRH1, PTK2, CA9, CYP1A2, GRM4, CHEK2, GRIA2, PLIN5, S1PR1, CA1, ESR1, MMP9, CA2, KCNA3, S1PR2, CA5A, CTSB, PYGL, PRSS2, FAAH, DNMT1, DGAT1, CXCR2, TNF, THRA, RORA, MAPK10, TUBA1A, DUSP3, SRD5A2, HTR1E, GPR35, CDC25B, PRSS1, HDAC4, TAAR1, AHR, ECE1, HSD17B1, CNR2, HCAR2, RARG, CYP2C19, PTPN7, LTB4R, NOS3, CDC42, PTGES, PRKCG, SLC9A1, CACNA1H, CYP17A1, NR3C2, SERPINE1, EPHX2, MAOB, NR2E3, CDK1, RXRG, THRB, CHRM5, METAP2, SLC6A4, ABCG2, SLC6A2, PTPN2, ACE, CTDSP1, TERT, CES2, HDAC6, CASR, FOLH1

Column: 12906_2025_5051_MOESM15_ESM.csv--T1DM_SCM-198
Genes (182): PLG, PTGER1, SLC6A3, APOBEC3G, GPR35, MAOB, MAOA, MGLL, CSNK2A1, CA6, HSD17B1, CXCR1, MAPK3, GSK3A, PLAT, MMP9, CNR1, ABCG2, CHEK2, CXCR2, CHRM1, RELA, GRIN2B, SLC6A2, ADRA2A, ACE, GRIA2, PTPN22, CMA1, BCHE, SIRT2, PTGER4, PARP1, TERT, PRSS1, EPHX2, RXRG, ROCK1, TLR9, PLAU, STS, CTSL, TNF, CA4, HCRTR1, CACNA1B, APP, PPIA, AGT, MMP8, TBXA2R, PLIN1, PRKCB, CASP3, NOS3, AKR1C3, HTR3A, S1PR2, PDGFRA, IKBKB, HDAC1, PTGFR, RARB, MMP2, ATP4A, GSK3B, DHODH, PYGL, CYP2C19, ECE1, FOLH1, MMP12, ANPEP, CA1, CES1, NR2F2, DRD2, PLA2G1B, ABCB1, DRD4, SIRT1, XDH, HDAC6, F2, HSD11B1, PTGS1, CYP1A2, PTPN2, PLA2G2A, PTGS2, HDAC2, BCL2A1, CASP9, TTR, PTGER2, SLC9A1, BACE1, MIF, ADRA1D, CA9, PRKCG, RARG, PRSS2, PTGES, CNR2, HDAC4, PTPN1, S1PR1, CYP19A1, CTDSP1, PTPN7, KCNA5, DNMT1, CHRNA7, CHEK1, NR1H3, SLC6A4, NOX4, CTSG, MMP3, CACNA1H, KDR, SERPINE1, FAP, CTSB, ALOX15, MAPK8, MCL1, HRH1, TUBA1A, NR3C2, GSTP1, RORA, CASR, AHR, NR2E3, RIPK2, CASP1, FAAH, SLC29A1, HDAC3, CYP17A1, PNMT, SRD5A2, MPL, PRKCE, ALPL, CYP2C9, THRB, PDE7A, CA2, KCNA3, ESR2, PRKACA, MAPK1, RARA, ESR1, CDK1, F10, MAPK10, HRH2, CFB, PIM1, GSR, THRA, SOAT1, ADRA2B, GALR3, GRM4, DGAT1, HNF4A, PTK2, LTA4H, CYP2D6, CDK2, EGLN1, LTB4R, NR1H2, DRD5, CDC42, CES2, KIF11

Column: 12906_2025_5051_MOESM16_ESM.csv--name; 12906_2025_5051_MOESM16_ESM.csv--shared_name
Genes (7): SLC6A4, DRD4, MAOB, BCHE, DRD2, HTR3A, SLC6A3

Column: 12906_2025_5051_MOESM17_ESM.csv--Cluster3
Genes (6): SLC6A4, SLC6A3, DRD2, BCHE, DRD4, HTR3A

Column: 12906_2025_5051_MOESM17_ESM.csv--cytoHubba
Genes (6): GSR, CTSL, CTSG, ABCG2, SIRT2, MMP12

Column: 12906_2025_5051_MOESM17_ESM.csv--Cluster1_cytoHubba
Genes (30): PLG, IKBKB, CASP3, MMP3, DNMT1, SERPINE1, ESR2, CASP9, CDK1, MMP2, ABCB1, SIRT1, APP, PRKACA, ACE, TNF, HDAC1, HDAC2, MMP9, MAPK3, PLAT, MCL1, PTGS2, NOS3, MAPK8, CDK2, AGT, PARP1, MAPK1, NOX4

Column: 12906_2025_5051_MOESM17_ESM.csv--Cluster2_cytoHubba; 12906_2025_5051_MOESM18_ESM.csv--name; 12906_2025_5051_MOESM18_ESM.csv--shared_name
Genes (20): ESR1, CHEK1, HDAC4, CHEK2, HDAC6, TERT, RELA, HNF4A, PTK2, GSK3B, CSNK2A1, BACE1, CTSB, CASP1, CDC42, XDH, PLAU, KDR, HDAC3, ROCK1

Column: 12906_2025_5051_MOESM19_ESM.csv--BCHE
Genes (6): SLC6A4, DRD2, MAOB, DRD4, HTR3A, SLC6A3

Column: 12906_2025_5051_MOESM20_ESM.csv--name; 12906_2025_5051_MOESM20_ESM.csv--shared_name
Genes (57): PLG, PLAT, AGT, MAPK8, NOS3, PRKACA, SERPINE1, MMP2, PTK2, ABCG2, CHEK2, CASP1, CTSG, ESR1, CDK2, NOX4, HDAC2, SIRT1, TERT, MAPK3, CTSL, DNMT1, GSK3B, CHEK1, HDAC1, HDAC6, MMP12, ROCK1, MMP9, TNF, PARP1, CDK1, ACE, MAOB, MMP3, MAPK1, CTSB, HDAC4, SIRT2, HDAC3, KDR, HNF4A, CASP3, MCL1, XDH, RELA, GSR, CDC42, ABCB1, CSNK2A1, PTGS2, APP, ESR2, IKBKB, CASP9, BACE1, PLAU

Column: 12906_2025_5051_MOESM20_ESM.csv--shared_name_1
Genes (51): HDAC1, CDK2, PLAT, BACE1, CSNK2A1, RELA, PLG, CHEK2, MCL1, MAPK8, MAPK3, MMP3, PARP1, NOX4, TERT, NOS3, APP, HDAC6, PTK2, ACE, MAOB, XDH, SIRT1, ROCK1, CASP3, ESR1, PRKACA, CHEK1, HDAC2, SERPINE1, PTGS2, MAPK1, CASP9, HDAC4, MMP2, ABCB1, HNF4A, CTSB, IKBKB, DNMT1, KDR, ESR2, AGT, TNF, CDK1, MMP9, PLAU, CDC42, GSK3B, CASP1, HDAC3
